Gene lists read by software from the paper's tables and supplementary files (Rummagene). Names were converted to human gene symbols, whatever the organism studied; row order is not kept.

Genes (80): IFT80, TG, FBXL20, VGLL4, KDM5A, USP34, PTK2, ZCCHC8, COMMD10, ARHGAP19, MROH1, SEMA3C, TBL1XR1, SS18, MIER2, DCAF6, SERGEF, PAX8, TMEM123, KDM2A, DLG3, RUNX2, NECTIN4, WBP1L, TTYH3, SPAG9, SMAD3, MVP, BCOR, CSNK1E, GAK, GPC4, UPF3A, YEATS4, VCF1, PUM1, USP22, ALDH1A1, FRS2, WASF2, ZNF143, ATXN1, GAB2, FGFR3, RAI14, IL27RA, ESR1, CP, EIF4A1, SLC22A4, ERBB2, ZFP91, SRPK1, LANCL2, MYH9, TMPRSS2, QKI, DNM2, LEMD3, HIF1A, NFIX, CRTC1, NCOA3, CCDC7, HIPK2, ITPKC, BCAR1, SP3, PTPRK, FOXP1, SHROOM4, NSD3, EGFR, CD151, TMEM87B, UBA3, ACTN4, SMARCC1, ACOT9, RARA
Column: 13059_2018_1535_MOESM6_ESM.xlsx-3_novel_fusion_occurrence-Gene_1
Caption: index, storing the occurrences of 1.47 billion 21-mers across all tumor samples (Additional file **6**)  Details of TCGA samples used to contruct SeqOthello as well as fusion occurrences detected by querying the index. (XLSX 3612 kb)

Genes (80): SUFU, LYZ, GPC3, DAND5, PPARG, ANKRD29, LTBP4, MSL1, ELAPOR1, PXT1, EIF3K, UNC5D, RSPO3, LIMD1, CDK5RAP1, MPZL1, PFDN2, L3MBTL2, LUC7L3, RAB6A, DNAL4, OLA1, KLHL26, IFT88, QTRT1, RSRC2, EIF4E3, TACC3, ASB4, NKAIN1, FXYD1, ETV4, TRAPPC9, RHOD, DTNBP1, IPO7, PPP1R1B, PARP12, PACRG, CYB5A, SMAD6, PIK3CA, RARRES1, KIF22, NINJ2, RLN3, CCDC170, CDC16, CDC42EP4, PCTP, PRKCH, CFDP1, FGF7, SOX5, ARID3A, MYH10, PHOSPHO1, PDLIM4, CYC1, EPS8L2, ETV1, SSX1, CD36, EYA2, CACNG2, PCMT1, ERG, MAD1L1, FGFR1, THADA, AP3S1, SPINK8, FRMD4B, IFI6, MERTK, AHDC1, FAM161A, APOO, CCDC7, MMP20
Column: 13059_2018_1535_MOESM6_ESM.xlsx-3_novel_fusion_occurrence-Gene_2

Paper: PMC6194578
